Paper: PMC8037942
Gene lists read by software from the paper's tables and supplementary files (Rummagene). Names were converted to human gene symbols, whatever the organism studied; row order is not kept.

Column: ijms-22-03551.nxml--Antibody
Caption: was performed with antibodies directed to tetraspanins, integrins, and markers of immune cell activation (**Table 1**)  Antibodies used for analysis of EV surface markers using vesicle flow cytometryCD9CD63CD103CD117CD29CD18CD11cMHCIICD64IRF4
Genes (8): KIT, IRF4, ITGB1, CD63, ITGAE, ITGB2, CD9, FCGR1A
